Paper: PMC6967599
Gene lists read by software from the paper's tables and supplementary files (Rummagene). Names were converted to human gene symbols, whatever the organism studied; row order is not kept.

Column: Table_4.xlsx-O1vsO2_CSF1RplusGFPplus_DEGs-gene_name
Caption: cells. A hundred DEGs, of which 77 are annotated with gene symbols, were observed (**Supplementary Table 4**)  Click here for additional data file
Genes (67): ACKR4 ADAMTS4 ADH1C ASB9 AWAT1 BLVRA BRCA1 C4A CAMK1G CASP7 CCR7 CLSTN2 COL6A2 CPAP CRISPLD2 CSMD2 CYP1A1 CYP1A2 CYP26A1 DNAH5 DNMBP DRD5 ECT2 EFHC1 EOLA2 EPDR1 FAM184A FAM185A FKBP6 FLT3 GJC1 GLIS2 GPM6B GPR82 GSTT1 HOXA7 IFIT5 IGFBP3 ITK KCNJ11 KCTD7 KIF18B LIPI LMO4 LPAR3 LRP4 MCOLN2 METTL15 MMP1 MVK OPRL1 PBK PCDH19 PIGM PPAT PRSS35 RBBP7 RGS12 ROS1 RWDD1 SCIN SH3PXD2A SRXN1 TEK TMEM204 TNFSF13B TRPM6

Column: Table_4.xlsx-O1vsO2_CSF1RnegGFPplus_DEGs-gene_name
Caption: cells. A hundred DEGs, of which 77 are annotated with gene symbols, were observed (**Supplementary Table 4**)  Click here for additional data file
Genes (48): ABTB1 ADAMTS4 AMOTL1 ANKRD1 BCL2A1 CCDC3 CCDC42 CCL19 CDC16 CENPM COL24A1 CTSA CX3CL1 CXCL8 DPT DTHD1 EAF2 ENTPD2 ETV1 EVA1A FABP2 FZD2 GLYATL3 GPR18 GPR34 GPR35 HAS2 HENMT1 HSD17B11 IL22 MX1 ONECUT3 P2RX4 PAQR7 PDE10A PHF13 PPIE PTX3 SH3PXD2B SLC4A4 SLC4A5 SYT14 THAP5 TLR5 TMEFF1 TRPC6 UBL5 VCAM1

Column: Table_3.xlsx-Clusters-Cluster_1
Caption: pathways (determined by GO overrepresentation test) including TLR, interleukin, apoptosis and PDGF signaling pathways (**Supplementary Table 3**)  Click here for additional data file
Genes (727): A4GALT ABCA4 ABCG1 ABHD2 ABHD5 ABTB3 ACAP3 ACER1 ACP5 ACSBG2 ACSL4 ADAD1 ADAMDEC1 ADD1 ADGB ADGRG1 ADIPOR2 ADORA2A ADORA3 AFAP1L1 AFF4 AFTPH AGTPBP1 AHCYL1 AK4 AKAP13 ALS2CL AMD1 AMDHD2 AMPD1 AMPD2 AMPD3 ANKRD12 ANKRD13C ANKRD17 ANKRD22 ANKRD28 ANKRD6 ANTXR2 APBB1IP ARFGEF1 ARG2 ARHGAP29 ARHGAP45 ARHGEF4 ARID2 ARID3A ARID4B ARIH1 ARSG ASMTL ASXL2 ATF2 ATF7IP ATG13 ATG2B ATMIN ATP11A ATP13A2 ATP2A3 ATP6V0A4 ATP9A AXDND1 AXIN2 AZIN1 B4GALT1 B9D1 BATF BCAT1 BCL2L10 BHLHE23 BICD2 BIK BIRC2 BLM BMPR2 BOLL BRAF BRD4 BTK C14orf39 C1QTNF6 CA2 CA4 CAB39 CACNB4 CARD19 CASP8AP2 CBL CC2D2A CCDC126 CCDC13 CCDC157 CCL4 CCN4 CCNDBP1 CCNL1 CD247 CD55 CD99L2 CDK15 CDK17 CDK5RAP2 CDKL2 CDKN3 CDS2 CDYL2 CEP350 CEP68 CEP85L CFAP418 CFAP58 CHD2 CHD7 CHMP7 CHST13 CISH CLEC3B CLK2 CLRN1 CMTR1 CNBP CNIH1 COL17A1 COL4A2 COL8A1 COL9A2 COMMD1 COMMD2 CORO2B CRACR2B CREM CRLF2 CRYBB3 CSF3R CSGALNACT1 CSGALNACT2 CSNK1A1 CSNK1D CSNK2A2 CTSD CWF19L2 CXCL12 CXCL8 CXCR1 CYB5R2 CYB5R3 CYFIP2 CYLD DACH1 DCAF1 DCLK2 DCPS DDX3X DEF6 DENND2D DENND5A DGKI DGKZ DHRSX DIAPH2 DLL4 DNAI4 DNMT3A DOCK10 DOCK5 DOK1 DOT1L DRC9 DTX2 DUSP1 DUSP4 E2F3 EAF1 ECPAS EEIG2 EFHD2 ELF1 ELF2 ELK4 ELL ELOVL7 ENAH ENOPH1 EPB42 EPC1 EPS15 ERGIC1 ETS2 ETV6 EVI2A EXOC3 EYA2 FA2H FAM110A FAM168B FAM193A FAM221A FANCI FAS FASLG FAT2 FBXO15 FBXO40 FEZ2 FGD3 FHAD1 FHOD1 FLCN FMOD FNDC9 FNIP1 FOXK2 FOXN1 FOXO4 FOXP1 FRMD4B FRY FRYL FYN G0S2 GAB3 GABRR2 GADD45B GALC GDPD4 GFOD1 GFPT1 GGA3 GGT5 GIGYF2 GLIPR2 GMFB GMPR GNA13 GNB4 GNB5 GP1BB GPCPD1 GPNMB GPSM1 GRIP2 GRK7 GSK3B GSTO1 GTF2H1 GTF3C5 GUCD1 GZMK HBEGF HDGFL3 HEATR1 HECTD1 HELZ HELZ2 HEXD HMG20B HMGCL HMGCS2 HOOK1 HPGDS HPSE2 HSD11B2 HSPA13 HVCN1 IFI6 IFITM10 IFNAR1 IFNGR2 IFRD1 IGF2R IGSF10 IKBKE IL12RB2 IL16 IL17C IL18RAP IL1B IL33R IL5RA INSRR IPCEF1 IPMK IRAG2 IRAK2 IRF2 IRF7 ITGB1BP1 ITGB3 ITGB6 ITM2C ITPKA JAK1 JAK3 JARID2 JAZF1 JMJD1C JMJD4 KAT6A KCNJ13 KCNQ1 KCNRG KCTD20 KCTD9 KDM6A KIAA0319L KIAA1549 KIAA1671 KIDINS220 KLF12 KLF7 KLHL25 KLHL6 KMT2E LAMTOR3 LCOR LCORL LCP1 LCP2 LCT LEAP2 LFNG LGALS8 LIPA LLGL2 LMOD3 LOXL3 LRBA LRCH3 LRP3 LRRC31 LRRC34 LRRC8C LRWD1 LSMEM1 LYG2 LYRM1 LYSMD2 LYZ MADD MALSU1 MAML1 MAMLD1 MAP1LC3B MAP2K2 MAP2K3 MAP3K5 MAP3K8 MAPK6 MAPRE2 MARVELD3 MATK MATN1 MATN4 MBD5 MBNL3 MCAT MCL1 MCTP2 MEAF6 MED12L MEF2A MEGF11 METRNL MFSD12 MICAL1 MID1IP1 MIER1 MIF4GD MINDY2 MINDY4B MITF MLLT1 MMP9 MOB2 MON2 MORC3 MPP2 MPV17L2 MSRB3 MTA1 MTMR3 MTPAP MTURN MYBPC3 MYD88 MYH10 MYH9 MYL12B MYO1C MYO9B NAT9 NBEAL2 NCAPG NCF1 NCKIPSD NCOA1 NCOR1 NDEL1 NDUFV2 NECAP2 NFKB1 NFKBIE NFKBIZ NIPAL1 NISCH NLRC5 NOCT NOL7 NOTCH1 NOTCH2 NR4A3 NRBF2 NRG4 NSL1 NSMCE2 NT5C2 NTNG1 NUAK1 NUMB NUP50 NUP54 NXPH2 NYX OGA OIT3 OMG OPRM1 ORAI2 ORMDL3 OSBPL3 OTULIN OVCH2 P2RY8 PACS2 PAK2 PANK3 PAPLN PATL1 PCBD1 PCF11 PDE3B PDE4B PDE7A PDE9A PDLIM5 PDZD8 PER2 PFDN1 PFN2 PGCKA1 PHACTR1 PHF12 PHLPP1 PHLPP2 PHOSPHO1 PHYHD1 PIK3AP1 PIK3R5 PIP5K1B PKD2L2 PKN2 PLAC9 PLAT PLCG2 PLCL1 PLEKHB2 PLEKHF2 PLEKHH1 PLEKHJ1 PLEKHM1 PLIN3 PLN PNPLA2 PNPLA6 POLB POU2F1 POU6F1 PPARD PPARG PPM1A PPM1B PPM1D PPM1E PPM1M PPP1R3B PPP2R2B PPP2R2D PPP2R5A PRKCE PRKRIP1 PRPSAP1 PSMB7 PSME4 PTBP2 PTGDS PTP4A1 PTPRJ PUM1 PWWP2B PXDC1 QSER1 RAB11FIP4 RAB27A RAB29 RAB32 RAB40C RAB44 RAB7B RABGAP1 RAI1 RALGAPA1 RALGDS RANBP9 RAP1GDS1 RAPGEF6 RAPSN RARS1 RASA2 RASA4 RASGEF1A RASSF2 RBBP6 RBM33 RBM44 RBPJL RC3H1 RDM1 REEP3 REG4 RERE REV1 RGS9 RHOBTB2 RHOBTB3 RHOF RHOG RIN2 RIOK3 RIPOR2 RLBP1 RLF RMC1 RNF11 RNF128 RNF13 RNF144B RNF145 RNF19A RNF223 RNF4 RNF44 RNPEPL1 RRAGC RRAGD RSAD2 RUBCNL RUFY1 RUFY4 RYBP S100B S1PR2 SAAL1 SAMD3 SAMD7 SAMSN1 SBNO1 SCG3 SCN4A SCNN1A SEC14L1 SEC23B SEC62 SEC63 SEPTIN5 SERINC2 SERPINB1 SERPINC1 SERTM1 SGPL1 SGSM3 SH2D4A SH3KBP1 SIAH2 SIK3 SLA SLAIN2 SLC12A5 SLC13A2 SLC16A2 SLC16A3 SLC16A6 SLC18A2 SLC19A3 SLC24A1 SLC25A19 SLC25A24 SLC25A25 SLC25A36 SLC26A11 SLC2A2 SLC34A1 SLC35B2 SLC37A1 SLC38A2 SLC3A1 SLC40A1 SLC41A1 SLC41A3 SLC4A11 SLC4A2 SLC60A1 SLC6A4 SLC7A10 SLC9A4 SLC9A7 SLIT1 SLMAP SNIP1 SNX20 SOAT1 SOS1 SOX13 SP1 SPEN SPHKAP SPOPL SPTBN1 SQSTM1 SRF SRGAP3 SRGN SSTR3 ST3GAL4 STAM2 STAMBPL1 STARD5 STIM1 STK17A STK38 STOM STRBP STX17 STX6 STXBP5 SUCO TAGAP TAOK1 TAX1BP1 TBC1D9B TBX1 TCERG1 TEAD3 TEC TESC TESK1 TESMIN TET1 TET2 TGIF1 TGM3 TGM6 THOC2 TICAM1 TLR4 TMC3 TMEM185A TMEM266 TMEM50B TMOD3 TNFAIP3 TNFRSF10B TNFRSF21 TNFSF11 TNIK TNIP2 TNN TOM1 TPST1 TRAF1 TRAF7 TRIB1 TTC3 TTC39A TTLL11 UBE2J1 UBE2Q2 UBXN2B UEVLD UGT8 UNC13D UPB1 USP18 USP32 USP4 VAMP1 VANGL1 VAV3 VCL VDAC3 VHL VPS11 VPS13D VPS26C WBP2NL WDR37 WDR45B WIPI1 WNK2 WNT4 WSB1 WWP2 WWTR1 XPO6 XPR1 XYLT1 YY2 ZBTB37 ZC3H12A ZCCHC2 ZEB1 ZFAND2A ZFAND5 ZNF292 ZNF516 ZPLD1 ZPR1

Column: Table_3.xlsx-Clusters-Cluster_2
Caption: pathways (determined by GO overrepresentation test) including TLR, interleukin, apoptosis and PDGF signaling pathways (**Supplementary Table 3**)  Click here for additional data file
Genes (50): ACE ACKR3 ACKR5 ADGRL2 ADGRL4 ANO3 ANPEP AQP1 CALD1 CCDC85A CCN1 CD93 CDH5 COL4A1 CTNNAL1 CTTN DOCK9 FLT4 GJA3 HECW2 HHIP HOXB7 IGLL1 KALRN KDR LDB2 LUM MBOAT2 MC5R MEIS2 MYLK NHERF2 PDGFD PDGFRB PLCB1 PLEKHG1 PLVAP PRELP RAI2 RAPGEF5 RASGEF1C RGCC RNF144A SELE SERPINH1 SOX18 TEAD1 TNC TSPAN13 WWC2

Column: Table_3.xlsx-Clusters-Cluster_3
Caption: pathways (determined by GO overrepresentation test) including TLR, interleukin, apoptosis and PDGF signaling pathways (**Supplementary Table 3**)  Click here for additional data file
Genes (80): AASS ABI3BP ABLIM1 ADRA2A AKAP12 AMY1A BMP6 CAV1 CAVIN1 CD34 CDC42BPA COL12A1 COL5A2 COL6A1 COL6A2 COL6A3 DCN DENND2A EBF1 EDN2 EFCC1 EFEMP1 EGFLAM EPAS1 F2R FAM171A1 FAT1 FAT4 FBLN5 FGD5 FGFRL1 FSTL1 GATA2 GREB1L HEG1 HLF HMCN1 HOXA3 HSPG2 IGFBP5 ITGA8 JCAD KIAA1210 LAMA4 LIFR MAGI1 MATN2 MEOX2 MET MID2 MYRF NFIA NID1 NPR3 PCDH1 PDGFRA PLEKHH2 PLXNA2 PODXL PREX2 PTCHD1 PTPN14 PTPRB PTPRD PTPRG PTPRM RARB SEMA5B SEMA6D SERPINB12 SHROOM2 SPARC SYNE2 TBX2 TBX3 TEK TGFBR3 TJP1 VWF ZBTB32

Column: Table_3.xlsx-Clusters-Cluster_4
Caption: pathways (determined by GO overrepresentation test) including TLR, interleukin, apoptosis and PDGF signaling pathways (**Supplementary Table 3**)  Click here for additional data file
Genes (218): ABCB1 ABCC3 ABCG4 ACSL6 ADGRG6 AFF2 ANO4 ARHGAP18 ARHGAP20 ARHGAP28 ARHGAP6 ARHGEF9 ARL6IP1 ATAD2 ATP2B4 BAIAP2 BCKDHB BCL11A BLK BMF BRCA1 C10orf71 C1orf198 CADM1 CARD11 CAT CCDC50 CCND1 CDAN1 CDCA7L CEP128 CFH CIITA CKAP5 CLSTN3 CNTN1 COLEC12 CRYL1 CSRP2 CTNS CTSA CX3CR1 CYB561A3 CYP2U1 DCLK3 DEK DEPTOR DGKD DNASE2B DOCK4 DPYSL2 DUSP6 EDEM2 ENTPD1 EPB41L2 ESRRB F13B FAM117B FAM135A FBP1 FBXO32 FBXO7 FHL3 FLT3 FRS3 GNAI1 GNAL GNPDA1 GPD2 GPR34 GPRC5C GTF2I HAVCR1 HDAC11 HDX HHIPL1 HMBOX1 HMGN3 IL31RA ING1 IQSEC1 ITPRID2 KAT6B KCNK17 KCNMA1 KCNT2 KIF20A KIF5C KLHDC1 LDAF1 LGALS2 LIMD1 LPAR6 LRP6 LRRK1 LSAMP LTA4H MAOA MARCKS ME1 MEF2C MGAT3 MICAL2 MPZL2 MTCL2 MTM1 MXRA7 MYCT1 NAAA NAV3 NCOA4 NCOA7 NDFIP1 NEDD4L NEK1 NEK7 NME5 NPAS2 NPHP1 NR1D2 NREP NUGGC NXN OPHN1 OTULINL P2RY6 PALM2AKAP2 PAQR8 PCDH18 PCSK2 PEAK1 PEX5 PGM2L1 PHC1 PKD1 PKHD1 PKIB PLBD1 PLPP7 PON2 PPIP5K2 PPP3CA PRKCB PSEN2 PTER PTK2 PTPN13 PTPRA RARRES1 RASGRP3 RFC2 RGL1 RGS12 RPS6KA2 RUNDC3B SCARB1 SCPEP1 SEC14L5 SELENOP SETBP1 SFXN1 SH3BP4 SLC16A10 SLC16A7 SLC24A3 SLC24A4 SLC25A22 SLC27A6 SLC30A1 SLC30A4 SLC37A2 SLC44A5 SLC9A9 SMARCA1 SORBS1 SPATA1 SPECC1 ST3GAL5 SUPT3H SYNGR3 TBC1D14 TBC1D4 TBL1X TCTN3 TEF TENM3 THRB TIMD4 TIPE1 TMEM116 TMEM131L TMEM132D TMEM144 TMEM150C TMTC1 TP53INP1 TPST2 TREM2 TSPAN6 TTBK2 TYRO3 UNC13A VCAM1 VIPR1 WDR91 XCR1 XXYLT1 YPEL1 ZBTB20 ZBTB38 ZFHX3 ZMIZ1 ZMYND11 ZNF366 ZNF608 ZNF618 ZNF704 ZNF827

Column: Table_3.xlsx-Clusters-Cluster_5
Caption: pathways (determined by GO overrepresentation test) including TLR, interleukin, apoptosis and PDGF signaling pathways (**Supplementary Table 3**)  Click here for additional data file
Genes (53): ADAM9 AGA ALDH7A1 ANAPC1 ARSK ATP2C1 BIN1 CTC1 DICER1 ERCC5 ETFDH EXT2 EZH2 FGL2 GNAQ GNPAT GPR65 IL15 IPO11 KCNK13 MAML2 MCC MCUB MICU2 MOCOS NBAS NUP205 NUP210 PHF14 POLR1A PRCP PRKAA1 PRPSAP2 RAD50 RIMS2 SENP6 SESTD1 SETD3 SETX SNX6 ST8SIA4 SYK SYNE3 SYNJ1 THADA TNPO1 TPGS2 TPP2 TRAK1 TSPAN12 UBAC2 WDR48 WDR7

Column: Table_3.xlsx-Clusters-Cluster_6
Caption: pathways (determined by GO overrepresentation test) including TLR, interleukin, apoptosis and PDGF signaling pathways (**Supplementary Table 3**)  Click here for additional data file
Genes (42): ACO2 ANP32E ARFGAP1 ATM ATP10D CLTCL1 COX10 EFTUD2 ERLIN2 FADD GPATCH2 GTF3C1 IDH1 IKZF1 LMAN1 MAEA MAGT1 MAN2B2 MTIF2 MTRR NVL PAPSS1 PREP PTPN11 RFTN2 SACM1L SAR1B SCFD1 SEC23IP SEC31A SFPQ SPAST SPECC1L SPPL2A SUCLG1 SUCLG2 TAF2 TMEM245 TMEM65 TUBGCP5 VCAN XDH

Column: Table_3.xlsx-Clusters-Cluster_7
Caption: pathways (determined by GO overrepresentation test) including TLR, interleukin, apoptosis and PDGF signaling pathways (**Supplementary Table 3**)  Click here for additional data file
Genes (37): KICS2 NDUFA10 NMRK2 PTP4A2 RACK1 RPL10A RPL11 RPL13 RPL14 RPL19 RPL21 RPL22 RPL23A RPL27 RPL27A RPL31 RPL32 RPL35 RPL36 RPL39 RPL7 RPL7A RPLP1 RPLP2 RPS10 RPS11 RPS12 RPS13 RPS14 RPS15A RPS16 RPS17 RPS25 RPS27A RPS3A RPS4X TMSB4X

Column: Table_3.xlsx-Clusters-Cluster_8
Caption: pathways (determined by GO overrepresentation test) including TLR, interleukin, apoptosis and PDGF signaling pathways (**Supplementary Table 3**)  Click here for additional data file
Genes (34): ATP5F1C ATP5MC3 C1QBP CNPY3 COX4I1 CYCS DAD1 DEGS1 DRG2 EIF3I ERP29 GRPEL1 IL13RA1 KPNB1 LY86 MRPL3 MTDH NDUFB9 NME2 NOD1 NPC2 PDCD5 PPP1R8 PSMA5 PSMC2 RAC1 SEC13 SLC25A3 SNRNP40 SPCS3 TRPM7 UQCRFS1 YWHAB ZDHHC6

Column: Table_3.xlsx-Clusters-Cluster_9
Caption: pathways (determined by GO overrepresentation test) including TLR, interleukin, apoptosis and PDGF signaling pathways (**Supplementary Table 3**)  Click here for additional data file
Genes (93): ACOT13 ACSS2 ALG12 ALG5 ANXA2 AP2B1 AP2M1 ARIH2 ASNS ASS1 BZW1 C1orf116 CALR CCR2 CCT5 CCT6A CCT7 CCT8 CDV3 CLTB CMPK1 CPEB2 CRELD2 CTSB CTSC CUL2 CYBB DET1 DNAJB11 DNAJC3 EDC4 EEF1A1 EIF2S2 EIF5B FASN GBF1 GPRIN3 HDLBP HIPK2 HSPD1 HYOU1 KCTD10 KDELR2 KIAA0930 MDH2 MED23 MME MVD NHSL1 NPTN NT5C1B NT5E OAZ1 P4HB PCYOX1 PDIA3 PDIA4 PDIA6 PID1 PLA2G6 PLA2R1 POMP PPIB PRELID1 PSMA1 PSMA7 PSMD1 PSMD14 PSMD4 PXN RAN RPN2 S100A10 S100A6 SDF2 SEC11C SEC61A1 SEC61B SLC1A6 SLC35B1 SLC35B4 SLC43A3 SSR3 ST13 STT3A TAF13 TBXAS1 TCP1 TMED2 TTC13 WDR11 YBX1 YWHAE

Column: Table_3.xlsx-Clusters-Cluster_10
Caption: pathways (determined by GO overrepresentation test) including TLR, interleukin, apoptosis and PDGF signaling pathways (**Supplementary Table 3**)  Click here for additional data file
Genes (138): ABCC1 ABCC4 ANGPTL4 ANO6 ARHGAP31 ATP1B3 ATP5F1D BCL9L BEST4 BHLHE22 BSG CALM1 CDH1 CERT1 CHD9 CKB CORO2A CTNND1 CUBN CXCL13 CXCL8 CYP3A5 DENND1A DUSP16 DUSP8 EAF2 EIF4H EMP1 FGD6 FLNB FLT1 FOXP4 FRMD4A FST FSTL3 GADD45A GALNT6 GGT1 GJC1 GJD3 HIVEP3 HM13 HSF2BP HTR2A HTRA1 IGSF3 IL10 IL13RA2 IL19 IL20RA IL4I1 JAG1 JPH1 KIF1A KLF5 KSR1 LGMN MAFF MAP4K4 MED13 MGAT4C MIDEAS MIF MYO1E NAA50 NDUFS4 NIBAN2 NOS2 OCSTAMP OGFRL1 PARVB PDE4C PDE8A PDGFA PDXK PFKFB2 PHLDA2 PHLDB1 PIGF PIGR PIP4K2A PLG PLIN4 PLS3 PLXNA1 PPARA PPARGC1B PRKCQ PRR5 PSD3 PSMD7 RAB5C RDX RFFL RGS4 RHOC RHOQ RHPN2 RIPK2 RNFT1 RNH1 RRAD SAMD4A SC5D SCD SDC4 SEC61A2 SEMA3C SERPINE2 SH3PXD2B SLC16A1 SLC2A1 SLC7A5 SLCO4C1 SNX18 SPIRE2 SREBF2 ST14 STARD8 SYDE2 TCF20 TFB1M TGM4 TIAM2 TIMP2 TM4SF19 TMEM201 TNIP3 TNS1 TPM2 TUBB3 UMODL1 UPK1B VIM WLS WNT5B ZBTB21 ZC3H12C

Column: Table_3.xlsx-Clusters-Cluster_11
Caption: pathways (determined by GO overrepresentation test) including TLR, interleukin, apoptosis and PDGF signaling pathways (**Supplementary Table 3**)  Click here for additional data file
Genes (45): ACSBG1 ADD2 ADPRHL1 ANK1 ATPSCKMT BBOF1 CA13 CREG1 CYP4A22 DCUN1D2 DMTN EPN3 FAM161A FBXO3 FETUB GALR3 GCAT H1-0 HBA1 HBM IQUB KEL KNG1 MFSD2B MOG MYCBPAP NUP98 OSGIN1 PLAG1 PLCXD2 PNLDC1 RFESD RHAG RHCE RIPOR3 SEMA3D SLC4A1 SOX6 ST6GAL2 SYNM UCP3 VWDE WBP4 WDR27 WNK4

Column: Table_3.xlsx-Clusters-Cluster_12
Caption: pathways (determined by GO overrepresentation test) including TLR, interleukin, apoptosis and PDGF signaling pathways (**Supplementary Table 3**)  Click here for additional data file
Genes (33): APLP2 ATF3 ATP6V0D1 BCL2L1 CNOT6L CRISPLD2 DAB2IP DYRK1B EHD3 HDAC7 HIVEP1 HIVEP2 IL1R2 KDM2A KIAA0040 KLHL5 MAPK11 MAPKAPK2 OGDH PREX1 PTK2B REL RRAGA SAT1 TAP2 TET3 TIRAP TPD52 TRAK2 TWF2 UBR5 ZBTB17 ZMPSTE24
